Source: Rummagene, which extracts columns of genes from supplementary tables. Genes are given as human symbols even where the study used another organism, and not in the table's order.

Genes (7): PTK7, MET, CEACAM5, ERBB2, TACSTD2, CD276, ERBB3
Column: 40164_2025_685_MOESM1_ESM.docx-0-Drug_Target

Genes (9): CD276, CEACAM5, MET, PTK7, ERBB3, ERBB2, TACSTD2, NECTIN4, FOLR1
Column: 40164_2025_685_MOESM1_ESM.docx-0-Gene_ID; 40164_2025_685_MOESM1_ESM.docx-1-Gene; 40164_2025_685_MOESM1_ESM.docx-2-Gene; 40164_2025_685_MOESM1_ESM.docx-3-Gene

Paper: PMC12247227
